Paper: PMC12020221
Source: Rummagene, which extracts columns of genes from supplementary tables. Genes are given as human symbols even where the study used another organism, and not in the table's order.

Column: IRNF_47_2492374.nxml-Table_1-Variant
Genes (9): IFT140, GANAB, ALG8, ALG9, ALG5, PKHD1, PKD2, DNAJB11, PKD1
